Paper: PMC8016566
Gene lists read by software from the paper's tables and supplementary files (Rummagene). Names were converted to human gene symbols, whatever the organism studied; row order is not kept.

Column: SCIENTIFICA2021-5576691.nxml--Genotype_no
Caption: Table 1. The specifications of the hybrids used in the experiment are presented in **Table 2**  Names and codes of maize varieties studied in the experimentG1G2G3G4G5G6G7G8G9G10G11G12
Genes (7): BAG6 C6orf47 CLIC1 GPANK1 MSH5 PRB3 WHR1
